Gene lists read by software from the paper's tables and supplementary files (Rummagene). Names were converted to human gene symbols, whatever the organism studied; row order is not kept.

Genes (7): ANKRD12 CNOT9 ERRFI1 KAZN NUPR1 TEX13C VASH1
Column: main.nxml-Table_1-Target_gene_name

Paper: PMC12666675
